Paper: PMC5323433
Gene lists read by software from the paper's tables and supplementary files (Rummagene). Names were converted to human gene symbols, whatever the organism studied; row order is not kept.

Column: nihms796213.nxml--Gene
Caption: SNPs assessed in a secondary screening analysis were associated with exemestane concentration (all p>0.05, **Table 3**)  Pharmacogenetic association with exemestane concentration (n=231)NCYP3A4*1GCYP4A11AKR1C3AKR1C4AKR7A2CYP1A1*2CYP1A2CYP1B1Ala119Ser2:380803672
Genes (8): AKR1C3, AKR1C4, AKR7A2, CYP1A1, CYP1A2, CYP1B1, CYP3A4, CYP4A11
